Source: Rummagene, which extracts columns of genes from supplementary tables. Genes are given as human symbols even where the study used another organism, and not in the table's order.

Genes (451): ABCC4 ACVRL1 ADAM23 ADAMTS3 ADCYAP1 ADGRL4 ADRB2 ADRM1 AHSA1 AICDA AIM2 ANOS1 ANP32B APBA2 APLN APOE APOL3 ARVCF ASB2 ASF1A ATF2 ATG7 ATP2B4 ATP5PO ATP6V1A AZU1 B3GAT1 B4GALNT4 BARX2 BATF BCAT1 BCL11B BCL2L11 BCL6B BIRC3 BMI1 BMP6 BMX BORA BRIP1 BTN2A2 C1GALT1C1 C1QB C2CD4A C2CD4B CA2 CALB2 CALD1 CASP3 CAVIN2 CBX1 CBX6 CCL1 CCL20 CCL4 CCL5 CCL7 CCNA2 CCNB1 CCND2 CCR2 CCR7 CCT6B CD101 CD163 CD2 CD28 CD300A CD37 CD3D CD3E CD3G CD5 CD6 CD68 CD69 CD7 CD70 CD80 CD84 CD8A CD8B CD96 CDC25A CDH5 CDK5R1 CDK6 CDKN3 CEACAM3 CEACAM8 CEMP1 CETN3 CHGB CHI3L1 CHI3L2 CHIT1 CHN1 CHRM3 CHST11 CLCN5 CLEC14A CLEC5A CMA1 CNOT10 COL1A1 COL3A1 COL6A1 COL6A2 COL8A2 COLEC12 COPB2 CPA3 CRISP3 CRTAM CSE1L CSF1 CSRP2 CTLA4 CTSG CTSK CTSW CXCL13 CXCL3 CXCL5 CXCR5 CYBB DAB2 DAPK1 DARS1 DCN DCSTAMP DDX17 DDX50 DIPK2B DLC1 DNAJC12 DNAJC15 DNASE2B DOC2B DPYD DRC2 DUSP2 DUSP6 EBI3 EDN1 EFNA5 ELANE ELAPOR1 EMCN EMP1 ENPP1 ENSA ESAM ESCO2 ESM1 ETS1 EXO1 EXOC6 EXOSC9 EZH2 F12 F2R F8 FAM111A FAM124B FAM174B FCER1A FCRL4 FDX1 FN1 FNDC3B FOXN3 FOXP3 FRMD8 FRYL FURIN GABARAPL1 GADD45B GATA2 GATA3 GDE1 GEMIN6 GFI1 GIMAP5 GM2A GNAI1 GNLY GOLGA8A GPC4 GPR183 GPR25 GPT2 GREM1 GRP GTF3C1 GZMA GZMB GZMH GZMK H4C12 HDC HECW2 HEY1 HHIP HIC1 HIGD1A HOXA1 HPGD HPGDS HTR2B IARS1 ICA1 ICOS IDH3A IDO1 IFNG IFT74 IL12RB2 IL17A IL17C IL17F IL17RC IL17RE IL1B IL1RN IL21R IL23A IL26 IL2RB IL3 IL3RA IL4 IL5 IL9 ILDR1 INPP5F ITK ITM2A KCNK5 KDR KIF11 KIR2DL1 KIR2DL3 KIR2DL4 KIR2DS1 KIR2DS2 KIR2DS4 KIR2DS5 KIR3DL1 KIR3DL2 KIR3DL3 KIR3DS1 KIRREL1 KIT KLF5 KLHL22 KLRB1 KLRC1 KLRD1 KLRF1 KLRK1 KNTC1 LAIR2 LAMP3 LCK LDLRAD4 LILRA4 LONRF3 LPL LPXN LRBA LTK MAF MAGED1 MAGEH1 MAOB MARCO ME1 MICB MLPH MMD MMRN1 MMRN2 MOCOS MPO MPZL1 MRTFB MS4A2 MS4A4A MSC MSR1 MYC MYCT1 MYO6 MYO7A NAP1L4 NCALD NCR1 NCR3 NDUFB9 NFATC2IP NKG7 NOX3 NPAS1 NR0B1 NRP2 NTN3 NTRK1 NUCB2 NUF2 NUP107 NUP205 OAS3 OFD1 OGT ORC1 OSBPL1A PALMD PAMR1 PASK PCOLCE2 PDCD1 PDE4B PDIA4 PEAR1 PGF PHF10 PHLDA1 PIK3IP1 PLA2G4A PLAU PLCB2 PLCH2 PLXNA2 PMCH PMEPA1 POMT1 PPM1H PPP2R5C PRC1 PRCP PRG2 PRKCQ PSAT1 PTGDS PTGS1 PTPN13 PTPRB PTRH2 PVALB PYHIN1 RAB27B RAB38 RAI14 RBMS3 RCAN2 RDX RGS1 RNF125 ROBO4 RORA RPA1 RRAGD RRP9 RTKN2 RUNX2 RUNX3 RYR1 S1PR5 SAMSN1 SCARB2 SCG2 SCG5 SEC24C SEC31B SELL SERTAD2 SGMS1 SH2D1A SH2D6 SH3TC1 SHANK3 SHCBP1 SHE SIGIRR SIGLEC10 SIGLEC6 SIRPA SIRPG SIT1 SKA1 SKAP1 SLAMF1 SLC18A2 SLC24A3 SLC25A12 SLC7A10 SLFN11 SMAD1 SMAD2 SORL1 SOX5 SPCS3 SPON2 SRSF10 SSB SSX1 ST8SIA1 STAT5A STAT5B STK39 SULT1C2 TACSTD2 TAGLN TAL1 TEC TEK TGM2 THADA TIE1 TIMD4 TIMM13 TLR9 TMED2 TMPRSS3 TMX1 TNFRSF11A TNFSF14 TNIP2 TOX TPMT TPSAB1 TPSB2 TRA TRAF3IP2 TRAT1 TSHR TYR UBASH3A UBE2L3 UGCG VEPH1 VWA5A VWF XRCC6 YBX2 ZAP70 ZBTB16 ZDHHC17 ZEB2 ZNF764
Column: 41525_2021_249_MOESM5_ESM.xlsx-Supplementary_Data_4-Supplementary_Data_4_Gene_set_of_if_immune_cell_types_with_significant_prognostic_differences
Caption: Atlas (TCGA) cohorts (Supplementary Fig. 2). A total of 27 survival-related TME cells containing **4**  Supplementary Data 4

Paper: PMC8505616
